Paper: PMC11923885
Source: Rummagene, which extracts columns of genes from supplementary tables. Genes are given as human symbols even where the study used another organism, and not in the table's order.

Column: ADVS-12-2413255-s001.docx-0-Name
Genes (13): MAP1LC3A ACSS2 FAS ACOX1 LIPA MLXIPL GCG AGPAT2 CPT2 ACACA ACLY LIPE GAPDH
